Paper: PMC10830610
Gene lists read by software from the paper's tables and supplementary files (Rummagene). Names were converted to human gene symbols, whatever the organism studied; row order is not kept.

Column: 10495_2023_Article_1880.nxml-Table_2-Gene
Genes (5): TMT1B SSTR2 CDKN2C TNFRSF11B OXTR
